Source: Rummagene, which extracts columns of genes from supplementary tables. Genes are given as human symbols even where the study used another organism, and not in the table's order.

Genes (171): MYC, WDR64, CCNB2, BCL7A, DPY19L2, WASF3, ERBB3, FGFR2, GSTM1, CRYGN, ZNF223, MKI67, IGSF9B, CXADR, BIRC5, EGLN3, GPAT3, SGK1, EPHB4, MS4A6A, C14orf132, MAL, ALS2CL, SGPP2, HMOX1, NPDC1, GTSF1L, PPBP, IFNGR2, FZD5, TM4SF19, LAYN, HAVCR1, CCR8, NPIPB15, ASAP3, PCDH1, ARMH1, SLC5A2, CA6, ENTPD1, FXYD2, IL6R, CXCL16, ELFN1, TSPAN18, INPP5J, HDAC9, ISM1, APBB2, LZTS1, NPHS1, TIAM1, FAM153A, ZNF516, SLC22A17, CCR2, HYKK, SERINC5, USP53, PTPRB, RPRM, MXRA8, IL23A, DSC1, ARHGEF4, FCER1G, ZBTB16, TNFRSF10D, SH2D1B, CPXM1, ADAM23, SMCO4, AXIN2, MYOM2, HAVCR2, FES, KANK1, CACNA1I, CYP39A1, VIPR1, PDE7B, VWDE, MEF2C, TNFRSF25, DDIT4, ZFP57, DSEL, HAPLN3, SOX8, TP63, PROK2, CD28, CRIP2, TNFRSF18, TIMD4, KIR2DL4, AQP3, NEFL, SLC35F3, WNT10A, CAV1, LGMN, PACSIN1, DPP4, EPHX4, ZNF80, ARHGEF10, MRC1, GLDC, ETV1, NBL1, ALOX5, STXBP1, RCAN3, IL10, CD109, FLNC, PRDM16, PI16, SELP, CCR9, ACE, RORC, NELL2, ROR2, WNT7A, ARSJ, KLRC1, LPAR3, APP, DUSP4, IL5RA, RHCE, SUCNR1, TAMALIN, AREG, CMTM8, MYO3B, LTB, SHE, CCR10, SPINK2, FUT7, ZNF415, MB21D2, CCR7, RGMB, FBXL16, FUT1, PTPN3, HKDC1, MCAM, SH3BGRL2, VSTM5, SMIM43, GAS6, ZBTB32, POU2AF1, CAMKV, CYFIP1, MYO7B, RASD2, WDR86, F13A1, SYCE1, NLRP6, SPINT1, TLCD4, PROKR2, SALL4
Column: DataSheet1.docx-1-symbol

Genes (460): ST14, PLD4, CD101, IL1RN, OSBPL1A, LILRB4, SLC22A16, CD302, CD1E, KRT73, AKAP6, PLA2G4A, MPZL2, TLR2, MS4A6A, SIGLEC6, FBLN1, CCR2, MILR1, LILRA5, GPER1, KRT72, SLC47A1, BTLA, SH3TC1, DDX43, EMP1, NID1, LAMP5, VCAN, LRRK2, VDR, P2RY6, C3orf52, HRH2, EPHB1, SETD7, EHF, RAB44, HLA-DMA, SERPINA1, CA2, RYR1, MNDA, BATF3, PTGS1, DAB2IP, SIRPA, LY86, ENPP2, IDO2, PHACTR1, KCTD12, MOB3B, ADGRE2, CDK14, TP73, IL10, CLEC10A, PTGIR, HTR7, F13A1, CD4, TLR10, TMEM244, EFNA5, SPINT2, CES1, PLCH1, SIGLEC5, SPINT1, RNASE6, CACNA2D3, FFAR4, HK3, NAIP, CRTAM, GRK3, ADAM33, NRGN, RAB31, ACTN1, GPX3, MARVELD1, SDS, MCOLN2, HLA-DOA, CDC42BPB, LILRA1, TNFRSF21, LPCAT2, PYGL, LRRC25, CXCR6, NFAM1, SIRPG, TNS3, EPB41L3, TBC1D9, KCNN4, CSF1, NCF4, ADORA1, KLF4, GRIK4, P3H2, VCAM1, BCL7A, NLRP12, LYZ, ZNF492, ADORA3, PLXNB2, IL1R2, IFI30, VSIG10L, HNMT, MYOF, CD1B, SH3BP4, RETREG1, SCN9A, DGAT2, FZD2, LILRA2, CHST15, SECTM1, SLC1A3, TNFSF15, HAAO, MSC, CD180, SEZ6L, SLAMF9, GGTA1, CD68, ADAP2, CSF2RB, HLA-DRB1, CCDC141, GNG7, MPP3, KYNU, RNASE2, SCARA5, DSE, PLBD1, RTN1, MARCO, MGST1, PPBP, CYFIP1, MED12L, CYP2S1, ABCA6, CCSER1, RAB32, VNN1, MFSD2A, RBM47, FCN1, MRC1, APP, SGMS2, HK2, ALOX15B, MYOZ1, HLX, UBE2E2, MS4A7, BLNK, ATP1A4, CST3, WDFY3, CCDC170, PTGDR2, TGFBI, CSF3R, AIF1, ADGRE1, KCNK6, TNFRSF10D, PRAM1, TREM1, FCGRT, MYO5C, ALS2CL, PCSK6, DTNA, CD163, WDFY4, KLRF2, PID1, P2RY13, TTC24, CEACAM4, ENOX1, ARHGAP22, SNN, PAPOLB, FGD2, FGD4, SIGLEC14, HLA-DMB, HLA-DQB1, KCNK5, SLC4A10, CD300LF, LGALS2, SPNS3, LILRB3, PEG10, S100A9, CPXM1, OSCAR, PRDM16, NPIPB15, BANK1, KCNE3, CARD9, ALOX5, HLA-DQA1, FCER1A, FZD1, CLSTN2, CRACR2B, TENM4, LIMCH1, SLC24A4, ARHGEF10L, MS4A4E, CSTA, CFH, ANKRD65, CBFA2T3, NCF2, TMEM45A, GSTM1, PCBP3, EPHX4, DBN1, ASGR2, SIGLEC1, TACSTD2, DGKH, ST3GAL6, GPAT3, CPA6, MPEG1, SYCP2L, ACP3, BASP1, LILRB2, STON2, CSF1R, CD33, JAML, S100A12, NDRG2, FBLN2, S100A5, CD86, HLA-DOB, CLEC9A, P2RX1, QPCT, ATP1A2, TRABD2A, TNFSF13, BEND6, ZNF804A, GAPT, RORC, GASK1B, PTGS2, JPH1, KCNN1, ENHO, PPM1H, RHEX, TRIM58, HLA-DRB5, OLFM1, VSTM4, MYCL, CCR6, AFF3, SLC8A1, ARPIN, TPPP3, CTSH, P2RY1, PIGR, FPR1, SORBS2, ALCAM, BICC1, PARM1, ENTPD1, SLC41A2, PPP1R14A, SGCE, NFE2, CD84, RUBCNL, HLA-DQB2, MS4A4A, GPR84, PKP2, GPR33, PADI2, CREB5, SCUBE2, ANPEP, LILRA4, DSEL, CPED1, AHR, LYL1, RASD2, ZNF366, P2RY14, ARTN, ARHGAP24, CPM, ALDH2, KCNQ1, COL8A2, TRPA1, ITM2C, GPR55, NLRP3, GCA, SOCS1, GRIP1, PPM1J, SEC14L5, THBD, IL23R, IL6R, RIN2, CRYBG3, LGMN, PMP22, DNASE1L3, HLA-DQA2, PADI6, CIITA, LRMDA, PTAFR, GNA15, UPK3A, CD36, MGLL, CLEC4A, KCNK13, CD200R1, TLR4, DHRS9, CXCL16, JUP, SLC4A3, GAS6, ST8SIA1, SPIB, LMO2, MCTP1, CDH1, TLR5, NLRP4, MAP3K21, CTSV, BCAT1, CALHM3, SPI1, PKIB, CPVL, SEMA4A, CDYL2, CHDH, SIRPB2, CD207, NLRC4, WDR49, SHTN1, NTN4, FLT3, ZFP57, S100A8, RAB7B, CD1D, RGS18, GJB7, ATP6V0A1, SLC37A2, CD22, GCSAM, TNFAIP2, LRRK1, LPAR3, PLAAT2, CD1C, NAV1, TSPAN18, USP44, PILRA, CLEC17A, TRPC6, IGSF6, SIRPB1, RNASE3, HPGD, S100B, TSPAN13, CD1A, TUBB6, C2, CSPG4, FILIP1L, ARHGEF40, SULF2, GPR88, SLC40A1, PDCD1, ITGA1, RETN, PLCB4, TIFAB, HLA-DRA, CHST13, COL9A3, CD300E, BCL11A, CTTNBP2NL, PLB1, PRSS35, HCK, RHOU, IFNGR2, IL1B, SLC7A7, MEFV, TJP3, LILRA6, CLEC7A, PLEKHG1, PTPRO, RCN3, MYRF, LST1, PTPRM, IDO1, ITGAD, TGM2, ERC2, MAP3K20, LRP1B, KCNMB1, ARHGEF11, ZNF385A
Column: DataSheet1.docx-2-symbol

Genes (43): NEIL1, SLC22A16, CERS4, CPVL, OAS1, ENPP3, LY6E, RHCE, IFI44L, PLXNB2, MMP9, SERPING1, SH2D1B, CD86, BTNL3, MS4A2, CLEC12B, CTSL, RGS1, APOBEC3F, OAS3, DUSP2, OAS2, B4GALNT3, S100P, TDRD9, C4BPA, ZNF658, LILRA5, ADCK1, EGR1, PDYN, FCER1A, SPATS2L, EGR2, CLEC12A, MS4A7, DUSP5, XKR3, H2BC9, NKX3-1, FOLR3, EPSTI1
Column: DataSheet1.docx-3-symbol

Genes (16): CD19, CD4, NCAM1, CCR6, CXCR3, CCR7, CD8A, CD27, THBD, FUT4, IL3RA, CD38, CXCR5, CD14, CCR10, CCR4
Column: DataSheet1.docx-4-Panel_1_for_CD4_T_cells

Paper: PMC11544129
